Source: Rummagene, which extracts columns of genes from supplementary tables. Genes are given as human symbols even where the study used another organism, and not in the table's order.

Genes (7): TNFRSF8, CD33, SDC1, CD22, IL3RA, ROR1, TNFRSF17
Column: v1.xml-Table_2-Target

Paper: PMC5529102
